Paper: PMC13545678
Source: Rummagene, which extracts columns of genes from supplementary tables. Genes are given as human symbols even where the study used another organism, and not in the table's order.

Column: v1.xml-TABLE_1-Gene; CNS-32-e71123-s001.xlsx-Table_S2_Variant-level_annotat-Unnamed_1; CNS-32-e71123-s001.xlsx-Table_S3_Patient-level_presenti-Unnamed_1; CNS-32-e71123-s001.xlsx-Table_S4_Patient-level_variant-Unnamed_2
Genes (17): AGRN, CHAT, CHRNA1, CHRNB1, CHRND, CHRNE, CHRNG, COLQ, DOK7, DPAGT1, GFPT1, GMPPB, LRP4, MUSK, RAPSN, SCN4A, SLC5A7

Column: CNS-32-e71123-s001.xlsx-Table_S1_Panel_gene_list-Unnamed_1
Genes (911): AAAS, AARS1, AARS2, ABAT, ABCA1, ABCC9, ABCD1, ABCD4, ABHD12, ABHD5, ACACA, ACAD8, ACAD9, ACADL, ACADM, ACADS, ACADVL, ACAT2, ACO2, ACOX1, ACTA1, ACTC1, ACTN2, ACVR1, ACY1, ADCY5, ADCY6, ADSS1, AFG3L2, AGA, AGK, AGL, AGRN, AGTPBP1, AHCY, AIFM1, AIMP1, AKAP9, ALDH18A1, ALDH3A2, ALDH5A1, ALDOA, ALG1, ALG11, ALG12, ALG13, ALG14, ALG2, ALG3, ALG6, ALG8, ALG9, ALPK3, ALS2, AMACR, AMPD1, AMPD2, ANG, ANK2, ANKRD1, ANO10, ANO5, ANXA11, AP1S1, AP4B1, AP4E1, AP4M1, AP4S1, AP5Z1, APEX1, APTX, AR, ARHGEF10, ARHGEF2, ARL6IP1, ARSA, ARSB, ASAH1, ASCC1, ATG5, ATL1, ATL3, ATM, ATP13A2, ATP1A1, ATP2A1, ATP5F1A, ATP6V1E1, ATP7A, ATP7B, ATPAF2, ATRX, ATXN1, ATXN10, ATXN2, ATXN3, ATXN7, AUH, B3GALNT2, B4GALNT1, B4GALT1, B4GAT1, BAG3, BCS1L, BEAN1, BICD2, BIN1, BOLA3, BSCL2, BTD, C19orf12, C9orf72, CACNA1A, CACNA1C, CACNA1G, CACNA1S, CACNB2, CACNB4, CALM1, CALM2, CALR3, CAPN1, CAPN3, CASQ1, CASQ2, CAV1, CAV3, CAVIN1, CAVIN4, CCDC78, CCDC88C, CCT5, CD59, CFL2, CHAT, CHCHD10, CHKB, CHMP2B, CHN1, CHRM1, CHRM3, CHRNA1, CHRNB1, CHRND, CHRNE, CHRNG, CHST14, CLCF1, CLCN1, CLCN7, CLN3, CLN5, CLN6, CLN8, CLP1, CLPB, CLTCL1, CNBP, CNTN1, CNTNAP1, COA6, COA7, COASY, COG1, COG4, COG5, COG6, COG7, COG8, COL12A1, COL13A1, COL25A1, COL4A1, COL4A2, COL6A1, COL6A2, COL6A3, COL9A3, COLQ, COMP, COQ2, COQ4, COQ6, COQ7, COQ8A, COQ9, COX10, COX14, COX15, COX20, COX6A1, COX6B1, COX8A, CP, CPS1, CPT1A, CPT2, CRPPA, CRYAB, CSF1R, CSRP3, CTDP1, CTNNA3, CTNS, CTSD, CTSF, CUL4B, CWF19L1, CYB5R3, CYC1, CYP27A1, CYP2R1, CYP2U1, CYP7B1, D2HGDH, DAG1, DAO, DCAF8, DCTN1, DDC, DDHD1, DDHD2, DDOST, DES, DGAT2, DGUOK, DHFR, DHH, DHTKD1, DLAT, DLD, DMD, DMGDH, DMPK, DNA2, DNAJB2, DNAJB6, DNAJC19, DNAJC3, DNAJC5, DNM1L, DNM2, DNMT1, DOK7, DOLK, DPAGT1, DPM1, DPM2, DPM3, DPYS, DPYSL5, DRP2, DSC2, DSG2, DSP, DST, DTNA, DUX4, DYNC1H1, DYSF, ECEL1, ECHS1, EEF2, EGR2, ELOVL4, ELOVL5, ELP1, ELP3, EMD, ENO3, ENTPD1, EPG5, EPM2A, ERBB3, ERBB4, ERCC2, ERCC6, ERCC8, ERLIN1, ERLIN2, ETFA, ETFB, ETFDH, ETHE1, EXOSC3, EXOSC8, EYA4, FA2H, FAH, FAM111B, FAR1, FARS2, FASTKD2, FBLN5, FBP1, FBXL4, FBXO38, FGD4, FGF14, FGFR3, FH, FHL1, FIG4, FKBP14, FKRP, FKTN, FLAD1, FLNA, FLNC, FLVCR1, FOXRED1, FUCA1, FUS, FXN, G6PC1, GAA, GALC, GALE, GALNS, GAMT, GAN, GARS1, GATAD1, GBA1, GBA2, GBE1, GCDH, GCLC, GCSH, GDAP1, GDNF, GFER, GFPT1, GJA5, GJB1, GJB3, GJC2, GK, GLA, GLB1, GLDC, GLE1, GLUL, GLYCTK, GM2A, GMPPB, GNAO1, GNB4, GNE, GNPTAB, GNS, GOLGA2, GOSR2, GPD1L, GPHN, GRID2, GRM1, GRN, GTPBP2, GUSB, GYG1, GYS1, HACD1, HADH, HADHA, HADHB, HARS1, HCN4, HEXA, HEXB, HFE, HGSNAT, HIBCH, HINT1, HK1, HLCS, HMGCL, HNRNPA1, HNRNPA2B1, HNRNPDL, HNRNPU, HOXD10, HPD, HRAS, HSD17B10, HSD17B4, HSPB1, HSPB3, HSPB8, HSPD1, HSPG2, HTT, HYCC1, IBA57, IDS, IDUA, IFRD1, IGHMBP2, ILK, INF2, INPP5K, ISCA2, ISCU, ITGA7, ITGA9, ITPR1, JPH1, JPH2, JUP, KARS1, KAT6B, KBTBD13, KCNA1, KCNA2, KCNA5, KCNC3, KCND3, KCNE1, KCNE2, KCNE3, KCNE4, KCNH2, KCNJ16, KCNJ18, KCNJ2, KCNJ3, KCNJ5, KCNQ1, KCNQ2, KLHL40, KLHL41, KLHL9, KY, L1CAM, L2HGDH, LAMA2, LAMA4, LAMA5, LAMB2, LAMP2, LARGE1, LAS1L, LDB3, LDHA, LGI4, LIMS2, LINGO1, LIPT1, LITAF, LMBRD1, LMNA, LMNB1, LMOD3, LPIN1, LRP4, LRPPRC, LRSAM1, LTN1, LYRM7, MAG, MAMLD1, MAN2B1, MANBA, MAP3K20, MAPT, MARS1, MAT1A, MATR3, MCCC1, MCCC2, MCM3AP, MCOLN1, MED25, MEGF10, MFN2, MFSD8, MGAT2, MGME1, MIB1, MICU1, MLYCD, MMAA, MMAB, MMACHC, MME, MOGS, MORC2, MPDU1, MPLKIP, MPV17, MPZ, MRE11, MRPL3, MRPL44, MSTN, MSTO1, MTAP, MTHFR, MTM1, MTMR14, MTMR2, MTO1, MTPAP, MTR, MTRFR, MTRR, MTTP, MUSK, MVK, MYBPC1, MYBPC3, MYF6, MYH14, MYH2, MYH3, MYH6, MYH7, MYH8, MYL2, MYL3, MYL4, MYLK2, MYMK, MYO18B, MYO9A, MYOT, MYOZ2, MYPN, NADK2, NAGLU, NALCN, NDRG1, NDUFA1, NDUFA10, NDUFA11, NDUFA12, NDUFA2, NDUFA9, NDUFAF1, NDUFAF2, NDUFAF3, NDUFAF4, NDUFAF5, NDUFAF6, NDUFB11, NDUFB3, NDUFB9, NDUFS1, NDUFS2, NDUFS3, NDUFS4, NDUFS6, NDUFS7, NDUFS8, NDUFV1, NDUFV2, NEB, NEFH, NEFL, NEK1, NEU1, NEXN, NFU1, NGF, NGLY1, NHLRC1, NKX6-2, NOL3, NOP56, NOTCH3, NPC1, NPC2, NPPA, NT5C2, NTRK1, NUBPL, NUP155, OAT, OPA1, OPA3, OPTN, ORAI1, PABPN1, PARK7, PC, PCBD1, PCK1, PDGFRB, PDHB, PDHX, PDK3, PDP1, PDSS1, PDSS2, PDYN, PET100, PEX1, PEX10, PEX12, PEX13, PEX14, PEX16, PEX19, PEX2, PEX26, PEX3, PEX5, PEX6, PEX7, PFKM, PFN1, PGAM2, PGK1, PGM1, PHKA1, PHKB, PHKG2, PHOX2A, PHYH, PIEZO2, PIP5K1C, PKP2, PLA2G6, PLEC, PLEKHG5, PLG, PLN, PLOD1, PLOD2, PLOD3, PLP1, PMM2, PMP2, PMP22, PNKP, PNP, PNPLA2, PNPLA6, PNPLA8, POGLUT1, POLG, POLG2, POMGNT1, POMGNT2, POMK, POMT1, POMT2, PON1, PON2, PON3, POPDC1, PPARGC1A, PPP2R2B, PPT1, PRDM12, PRDM16, PREPL, PRKAG2, PRKCG, PRKG2, PRNP, PRODH, PRPH, PRPH2, PRPS1, PRUNE1, PRX, PSAP, PSEN1, PSEN2, PSMB8, PSMD12, PSPH, PTEN, PTRH2, PTS, PUS1, PYGM, PYROXD1, QDPR, RAB7A, RAF1, RAPSN, RBCK1, RBM20, RBM28, RBM7, REEP1, RET, RETREG1, RFT1, RNASEH1, RNF170, RNF216, RPH3A, RRM2B, RTN2, RUBCN, RXYLT1, RYR1, RYR2, RYR3, SACS, SALL4, SAR1B, SARS2, SBF1, SBF2, SCN11A, SCN1A, SCN1B, SCN2B, SCN3B, SCN4A, SCN4B, SCN5A, SCN9A, SCO1, SCO2, SCP2, SCYL1, SDHA, SDHAF1, SDHD, SELENON, SEPTIN9, SERAC1, SETX, SGCA, SGCB, SGCD, SGCE, SGCG, SGPL1, SGSH, SH3TC2, SIGMAR1, SIL1, SKI, SLC12A6, SLC16A1, SLC16A2, SLC17A5, SLC18A3, SLC1A3, SLC22A5, SLC25A1, SLC25A12, SLC25A20, SLC25A3, SLC25A4, SLC25A42, SLC25A46, SLC33A1, SLC35A1, SLC35A2, SLC35A3, SLC35C1, SLC37A4, SLC39A8, SLC3A1, SLC52A1, SLC52A2, SLC52A3, SLC5A7, SLC6A8, SLC7A7, SMCHD1, SMN1, SMN2, SMPD1, SNAP25, SNAP29, SNRPN, SNTA1, SNX14, SOD1, SOX10, SPART, SPAST, SPEG, SPG11, SPG21, SPG7, SPTBN2, SPTBN4, SPTLC1, SPTLC2, SQSTM1, SSR4, STAC3, STIM1, STT3A, STT3B, STUB1, SUCLA2, SUCLG1, SUMF1, SUOX, SURF1, SYNE1, SYNE2, SYNJ1, SYT14, SYT2, TACO1, TAF15, TARDBP, TBCE, TBCK, TBK1, TBP, TCAP, TDP1, TDP2, TECPR2, TECRL, TFG, TGFB3, TGM6, TIA1, TIMM50, TK2, TMEM126A, TMEM126B, TMEM165, TMEM240, TMEM43, TMEM65, TMEM70, TMPO, TNNC1, TNNI2, TNNI3, TNNT1, TNNT2, TNNT3, TNPO3, TOP3A, TOR1A, TPI1, TPM1, TPM2, TPM3, TPP1, TRAPPC11, TRDN, TREM2, TRIM2, TRIM32, TRIM54, TRIM63, TRIP4, TRPC3, TRPM7, TRPV4, TSEN2, TSEN34, TSEN54, TSFM, TTBK2, TTC19, TTN, TTPA, TTR, TUBA4A, TUBB3, TWNK, TYMP, UBA1, UBQLN2, UCHL1, UNC13A, UNC13B, UPB1, UQCC2, UQCC3, UQCRB, UQCRC2, UQCRQ, UTRN, VAMP1, VAPB, VCL, VCP, VEGFA, VIPAS39, VMA12, VMA21, VMA22, VPS13A, VPS33B, VPS37A, VPS54, VRK1, VWA3B, WARS1, WARS2, WASHC5, WNK1, WWOX, XDH, XK, XRCC1, YARS1, YARS2, ZBTB42, ZC4H2, ZFHX2, ZFYVE26, ZFYVE27
